Paper: PMC9590102
Gene lists read by software from the paper's tables and supplementary files (Rummagene). Names were converted to human gene symbols, whatever the organism studied; row order is not kept.

Column: tacl-10-956.nxml--Unnamed_0
Caption: categories based on task formalization and linguistic level (e.g., lexical, syntactic), as shown in **Table 1**  Categorization of tasks studied. Note that the matrix factorization (MF) category includes text-based recommender systemsTCNERPOSNLISPWSDTRNTRGRCMFLISLU
Genes (7): TNPO1 TRG TFF2 NR1H2 RGN TGM1 LDB1
